Paper: PMC11829392 (part 1 of 4)
Gene lists read by software from the paper's tables and supplementary files (Rummagene). Names were converted to human gene symbols, whatever the organism studied; row order is not kept.

Column: 12943_2025_2226_MOESM1_ESM.pdf-2-Unnamed_0
Genes (21): ALAD, AMOT, AP5B1, BLVRB, CCDC89, CDKN2B, ERCC1, EXOC3L2, INAFM1, IQCN, ITGB5, LRRC75B, LTB4R, MAN2B2, MAP3K6, PRKD2, SAXO6, SIRT2, TMEM127, TRIL, ZNF641

Column: 12943_2025_2226_MOESM2_ESM.xlsx-DE_tumor_LP_BL-Table_S1_Differential_expression_of_genes_between_tumor_cells_from_the_BL_EP_and_LP_groups
Genes (1383): A1BG, AAMDC, ABCA3, ABCF1, ABHD2, ABI2, ACAT2, ACBD3, ACO2, ACOT7, ACOT8, ACTA2, ACTB, ACTN4, ACTR2, ACTR3, ADCY1, ADISSP, ADRM1, AEBP1, AFF3, AGPAT5, AGR2, AHCY, AHSA1, AIF1, AKAP9, AKR1A1, AKT1, ALG3, ALG8, ALKBH7, ALOX5AP, ANAPC11, ANG, ANK3, ANKRD11, ANP32B, ANP32E, ANXA1, ANXA11, ANXA2, ANXA3, ANXA4, ANXA5, ANXA7, ANXA9, AP1B1, AP1M2, AP1S1, AP2B1, AP2M1, AP2S1, APBB2, APEX1, APLP2, APMAP, APOA1, APOC1, APOE, APRT, AQP3, AR, AREG, ARF1, ARF5, ARHGAP18, ARHGDIB, ARID5B, ARL2, ARL3, ARL4C, ARL4D, ARMCX3, ARMCX6, ARPC1A, ARPC1B, ARPC2, ARPC3, ARPC5L, ARRB2, ARRDC1, ASH1L, ASH2L, ASNS, ATF4, ATF5, ATOSA, ATOX1, ATP2B1, ATP5F1B, ATP5IF1, ATP5MC2, ATP5MF, ATP5MG, ATP5PB, ATP5PD, ATP5PF, ATP5PO, ATP6V0B, ATP6V0C, ATP6V0D1, ATP6V1E1, ATP6V1F, ATP6V1G1, ATXN10, AUP1, AURKAIP1, AUTS2, AZGP1, B2M, BACE2, BAG4, BAMBI, BANF1, BASP1, BAX, BAZ2B, BBC3, BCAM, BCAP31, BCAS4, BCL7C, BIK, BLOC1S1, BLVRB, BOP1, BPTF, BRD8, BRF2, BRIX1, BRK1, BRMS1, BRWD1, BSCL2, BSG, BST2, BTG1, BTG2, BUD23, BUD31, BZW1, C11orf58, C14orf119, C18orf32, C19orf33, C1QBP, C1QC, C1R, C1S, C1orf162, C1orf21, C1orf56, C2, C3, C3AR1, C5AR1, CA12, CA2, CALD1, CALM1, CALM2, CALM3, CAMK2N1, CAP1, CAPNS1, CAPZB, CARHSP1, CARS2, CCDC124, CCDC144A, CCDC47, CCDC57, CCDC6, CCDC74A, CCDC80, CCDC85B, CCL28, CCL3, CCL5, CCNB2, CCND1, CCNG2, CCS, CCT3, CCT4, CCT5, CCT6A, CCT7, CD14, CD2, CD24, CD2BP2, CD320, CD46, CD47, CD55, CD68, CD74, CD81, CD99, CDC123, CDC37, CDC42, CDC42BPA, CDC42EP1, CDH1, CDK1, CDK2AP1, CDK4, CDK6, CDKN1A, CELF2, CELSR2, CENPW, CFAP70, CFB, CFD, CFH, CFI, CFL1, CHCHD10, CHD2, CHLSN, CHMP1A, CHORDC1, CIB1, CISD1, CITED4, CKB, CLDN3, CLEC2B, CLIC1, CLIC3, CLIC4, CLN3, CLNS1A, CLPTM1, CLTA, CLTB, CMBL, CMYA5, CNPY2, COA4, COIL, COL1A2, COL3A1, COL6A1, COL6A2, COL8A1, COLEC12, COMMD6, COMMD7, COMT, COMTD1, COPB1, COPE, COPS9, COPZ1, CORO1B, COTL1, COX16, COX4I1, COX6A1, COX6C, COX7C, COX8A, COXFA4L3, CP, CPE, CPNE3, CPT1A, CPVL, CRABP2, CRIP2, CRYAB, CSAD, CSDE1, CSF1R, CSF3R, CST3, CSTA, CSTB, CTDNEP1, CTNNAL1, CTNNB1, CTSA, CTSB, CTSC, CTSD, CTSL, CTSS, CTSZ, CYB5A, CYB5R3, CYBA, CYBB, CYC1, CYCS, CYP51A1, CYRIB, CYSTM1, DAB2, DAZAP1, DBI, DCAF13, DCAF7, DCPH1, DCTN2, DCTN6, DCXR, DDAH2, DDHD2, DDOST, DDT, DDX21, DDX42, DDX46, DDX49, DDX5, DDX54, DECR1, DEGS2, DERL1, DHRS3, DHX15, DKC1, DLD, DLG1, DNAJA1, DNAJC15, DNPH1, DNTTIP1, DOCK8, DPM2, DPP3, DPP7, DRAP1, DRG1, DSP, DSTN, DUSP4, DUSP6, DYNC2I2, DYNLL1, DYNLT1, EBP, ECH1, ECHDC2, ECHS1, EEF1A1, EEF1D, EEF1G, EEF2, EFEMP2, EFHD1, EFHD2, EFNA1, EGFL7, EGLN2, EGR1, EIF1AX, EIF2S1, EIF2S2, EIF3B, EIF3D, EIF3E, EIF3G, EIF3H, EIF3I, EIF3J, EIF3L, EIF3M, EIF4EBP1, EIF4G1, EIF5, EIF5A, EIF6, ELL2, ELOVL1, ELP2, EMC10, EMC4, EMILIN2, EMP1, EMP3, EMSY, ENO1, ENPP2, ENPP5, ENSA, EPB41L3, EPHX1, EPN2, EPSTI1, ERBB3, ERG28, ERGIC1, ERO1A, ERP29, ERP44, ESR1, ETFB, ETHE1, EVA1B, EZR, FABP5, FAM177A1, FAM32A, FAM89B, FAR2, FAU, FBL, FBP1, FBXW5, FCER1G, FCGR3A, FCGRT, FCN1, FGFR1, FHL2, FIBP, FILIP1L, FJX1, FKBP1A, FKBP2, FLNA, FLNB, FMN1, FN1, FNTA, FOS, FRAT2, FRYL, FTH1, FUCA2, FUNDC2, FXYD1, FXYD3, G6PD, GABARAP, GADD45A, GADD45B, GALNT1, GALNT3, GALNT6, GAMT, GAPDH, GATA3, GATM, GBP1, GCC2, GCSH, GDF15, GFUS, GGCT, GHITM, GINS2, GLRX3, GLUD1, GLUL, GNA11, GNAQ, GNAS, GNB2, GNB5, GNG10, GNLY, GNMT, GNPNAT1, GOLGB1, GPAA1, GPATCH2, GPI, GPR160, GPRC5A, GPX4, GSN, GSR, GSTM3, GSTP1, GTF2E2, GTPBP6, GUK1, H1-0, H1-4, H2AC25, H2AC6, H2AJ, H3-3B, H4C3, HAGHL, HDAC1, HDDC2, HDGF, HEBP2, HEG1, HERC2, HERPUD1, HEXA, HIF1A, HILPDA, HK1, HLA-A, HLA-B, HLA-C, HLA-DMA, HLA-DPA1, HLA-DPB1, HLA-DQA1, HLA-DQB1, HLA-DRA, HLA-DRB1, HLA-E, HM13, HMG20B, HMGA1, HMGB2, HMGB3, HMGN1, HMGN2, HMOX1, HNRNPA1, HNRNPDL, HNRNPF, HNRNPH1, HNRNPM, HNRNPR, HOOK2, HOXB2, HOXB3, HPN, HPS1, HRAS, HSBP1, HSD17B1, HSF1, HSP90AA1, HSP90AB1, HSPA1A, HSPA1B, HSPA2, HSPB1, HSPD1, HTATIP2, HTRA1, ID1, ID3, IDH3G, IDO1, IER2, IER3IP1, IER5L, IFI16, IFI27, IFI6, IFIT1, IFIT3, IFITM10, IFITM2, IFITM3, IFT122, IGF1R, IGFBP2, IGFBP6, IGFBP7, IKBKB, IL1R1, IL32, IL6ST, ILF2, IMPDH1, IMPDH2, INPP4B, INTS11, IRAK1, IRF1, ISG15, ITGB2, ITPRIPL2, JUNB, JUND, KANSL1, KAT6A, KCNK6, KCNN4, KCTD3, KDELR1, KDM4B, KDM5B, KDSR, KHDRBS1, KHK, KIF5B, KIF5C, KLF2, KLF3, KLF4, KLF9, KLRD1, KRT18, KRT7, KRT8, KRTCAP2, KTN1, LAMA5, LAP3, LAPTM5, LCP1, LDHA, LDHB, LEAP2, LGALS2, LGALS3, LIMS1, LIN7A, LITAF, LMNA, LMO4, LRG1, LRP10, LRPAP1, LRRC75A, LSM1, LSM3, LSM4, LSR, LST1, LUC7L3, LY6E, LYN, LYPD3, LYPLA1, LYPLA2, LYZ, MACC1, MAEA, MAF, MAF1, MAFB, MAFF, MAGEF1, MAGI3, MAL2, MAP1LC3A, MAP2K2, MAP3K11, MAP3K8, MAP7, MAPK13, MAPRE1, MAPT, MARCKS, MARCKSL1, MAZ, MBD2, MBD4, MBNL2, MBOAT7, MBP, MCM3, MCM7, MCPH1, MDH1, MDH2, MDK, MDM4, ME1, MED13, MED13L, MED30, MESP1, METRNL, METTL2A, METTL9, MFSD12, MGAT1, MGAT4A, MGP, MIA3, MIPEP, MKI67, MLEC, MLF2, MNMIP1, MORF4L2, MPHOSPH8, MRPL11, MRPL13, MRPL14, MRPL15, MRPL18, MRPL21, MRPL33, MRPL37, MRPL38, MRPL40, MRPL47, MRPL57, MRPS12, MRPS16, MRPS2, MRPS24, MRPS30, MRPS35, MRTO4, MSI2, MSN, MSRB2, MT-ATP6, MT-ATP8, MT-CO1, MT-CO3, MT-CYB, MT-ND1, MT-ND2, MT-ND3, MT-ND4, MT-ND4L, MT-ND5, MT-ND6, MT1G, MT1X, MT2A, MTCH1, MTCH2, MTDH, MTHFS, MTMR4, MTSS1, MUC1, MYB, MYC, MYH10, MYL9, MYLIP, MYLK, MYO1F, MZT2A, MZT2B, N4BP2L2, NACA, NAMPT, NANS, NAPA, NAPRT, NAPSA, NARS1, NAT1, NCKAP1L, NCOA7, NDRG1, NDUFA1, NDUFA11, NDUFA13, NDUFA3, NDUFA7, NDUFA8, NDUFA9, NDUFAF3, NDUFAF8, NDUFB1, NDUFB3, NDUFB4, NDUFB8, NDUFB9, NDUFC1, NDUFC2, NDUFS3, NDUFV1, NDUFV2, NDUFV3, NECTIN2, NELFE, NET1, NFIA, NFIC, NFKBIA, NGRN, NHERF1, NHERF2, NICOL1, NKG7, NKTR, NME2, NME3, NNMT, NOB1, NOC2L, NOP53, NOS1AP, NPC2, NPDC1, NPEPPS, NQO1, NR2F6, NRIP1, NRP1, NSA2, NSD1, NSD3, NSL1, NTMT1, NUCB1, NUCB2, NUCLEOLIN, NUDC, NUDT4, NUMA1, NUPR1, NUSAP1, NUTF2, NVL, OAT, OCIAD1, OCIAD2, ODC1, OSBPL8, OSER1, OST4, PA2G4, PABPC1, PABPC4, PAFAH1B3, PAGR1, PAK1, PAPPA, PARD6B, PARK7, PATJ, PBDC1, PCBP1, PCMT1, PCSK1N, PDCD10, PDCD2, PDCD4, PDCD5, PDCD6, PDHA1, PDIA3, PDIA4, PDLIM1, PDZK1IP1, PERP, PET100, PFN1, PGAM1, PGD, PGGHG, PGK1, PGLS, PGM2L1, PGM3, PGRMC1, PHACTR2, PHB2, PHGDH, PHKG1, PHYH, PIGT, PIK3R1, PIM3, PITPNB, PKIB, PKM, PKN1, PLAT, PLAUR, PLBD1, PLCG2, PLEK, PLEKHO1, PLIN2, PLIN3, PLPBP, PLPP5, PLSCR1, PLTP, PLXDC2, PMEPA1, PNP, PNRC1, POGZ, POLD2, POLD4, POLR2H, POLR2J3, POLR2K, POLR2L, PPA1, PPFIA1, PPIA, PPIB, PPIC, PPME1, PPP1CA, PPP1R11, PPP1R15A, PPP1R2, PPP2R1A, PRDX1, PRDX4, PRELID1, PRLR, PRNP, PROCR, PRSS21, PRSS23, PSAP, PSMA1, PSMA2, PSMA3, PSMA5, PSMA6, PSMA7, PSMB1, PSMB2, PSMB5, PSMB7, PSMC1, PSMC2, PSMC3, PSMC4, PSMC5, PSMD12, PSMD2, PSMD7, PSMD8, PSME2, PSMF1, PTGDS, PTGES2, PTGR1, PTMA, PTPRC, PTPRE, PTPRF, PUF60, PWP1, PXMP2, PYCARD, PYGL, QKI, RAB11A, RAB14, RAB1A, RAB27B, RAB2A, RAB3IP, RAB5IF, RAB6A, RABAC1, RABEP1, RABL6, RAC1, RACK1, RAD21, RAD23B, RAD50, RALA, RALGPS2, RALY, RAMP1, RAN, RANBP1, RAP2B, RARRES1, RARRES2, RBBP8, RBFOX2, RBM3, RBM39, RBM42, RBM6, RBP1, RBP5, RBPJ, RBPMS, REC8, REEP6, REXO2, RGS10, RGS16, RHEB, RHOA, RHOBTB3, RHOC, RHOU, RIDA, RIOK3, RMND1, RMND5B, RNASE1, RNASEH2C, RNASEK, RNASET2, RND3, RNF126, RNF213, RNF7, RNH1, ROMO1, RPL10A, RPL11, RPL12, RPL13, RPL15, RPL17, RPL18, RPL18A, RPL22, RPL23, RPL23A, RPL26, RPL27, RPL27A, RPL3, RPL32, RPL34, RPL35, RPL36A, RPL37A, RPL38, RPL4, RPL41, RPL5, RPL6, RPL7A, RPL7L1, RPL8, RPLP0, RPLP2, RPN2, RPP25, RPS12, RPS13, RPS16, RPS17, RPS19, RPS19BP1, RPS2, RPS21, RPS24, RPS25, RPS26, RPS27, RPS3, RPS3A, RPS4X, RPS5, RPS6, RPS6KB2, RPS8, RPS9, RPSA, RRP7A, RSF1, RSL24D1, RTCB, RTN4, RTRAF, RUNX1, RUSC1, RUVBL2, S100A10, S100A11, S100A13, S100A14, S100A16, S100A4, S100A6, S100A8, S100A9, S100P, SAMHD1, SAMM50, SAR1A, SARAF, SARNP, SASH1, SAT1, SCD, SCGB3A1, SCYL1, SDC2, SDC4, SDCBP, SDHA, SEC13, SEC61G, SELENBP1, SELENOF, SELENOH, SELENOP, SELENOS, SEMA3C, SEPHS2, SERBP1, SERF2, SERGEF, SERINC2, SERINC3, SERPINA1, SERPINB6, SERPING1, SET, SF3B2, SF3B5, SFN, SFT2D1, SFXN5, SGK1, SH3BGRL, SH3BGRL3, SH3BP5, SH3KBP1, SH3YL1, SHKBP1, SHMT2, SHROOM1, SHROOM3, SINHCAF, SIVA1, SLBP, SLC11A1, SLC12A5, SLC16A1, SLC1A5, SLC20A1, SLC25A1, SLC25A3, SLC25A37, SLC25A5, SLC25A6, SLC35F6, SLC38A1, SLC39A6, SLC39A8, SLC3A2, SLC40A1, SLC4A7, SLPI, SMARCB1, SMARCE1, SMC4, SMIM1, SNAP29, SNCA, SNRPA1, SNRPB, SNRPC, SNRPD3, SNRPE, SNRPN, SNTB2, SNU13, SNX6, SNX9, SOD1, SOD2, SON, SPARC, SPCS2, SPI1, SPINT2, SPP1, SPTBN1, SQLE, SREBF1, SRGN, SRI, SRM, SRP14, SRP9, SRPK1, SRRM2, SSNA1, SSU72, ST13, ST3GAL1, STAB1, STARD10, STAU1, STEAP4, STK24, STK4, STMN1, STOML2, STRAP, STUB1, STX16, SUB1, SUCLG1, SUSD3, SVIP, SYNCRIP, SYNE1, SYNGR1, SYS1, SYTL2, TADA3, TAGLN, TAGLN2, TANC2, TARS3, TBC1D1, TBCB, TCEAL1, TCEAL3, TCF25, TCF4, TCIM, TCP1, TERF2IP, TES, TFF3, TFPI, TFPT, TGFBR2, TGM2, THAP12, TIMM10, TIMP1, TKT, TLE4, TLK2, TLN1, TM4SF1, TM9SF3, TMC4, TMCO1, TMED3, TMEM101, TMEM109, TMEM132A, TMEM147, TMEM176B, TMEM183A, TMEM238, TMEM256, TMEM50A, TMEM87A, TMOD2, TMOD3, TMPRSS3, TNFAIP2, TNFAIP3, TNFRSF18, TNFRSF1B, TNNT1, TOB1, TOM1L1, TOMM22, TOMM40, TONSL, TOP6BL, TPBG, TPD52L1, TPD52L2, TPI1, TPM2, TPM4, TPPP3, TPRG1, TRA2A, TRAP1, TRAPPC1, TRAPPC5, TRIM28, TRIOBP, TRIP6, TRMT112, TRPS1, TRUB2, TSC22D1, TSFM, TSG101, TSPAN3, TSPO, TSTD1, TTC3, TUBA1A, TUBA1B, TUBA1C, TUBB, TUBB4B, TUBB6, TUFM, TXN, TXN2, TXNDC12, TXNIP, TXNRD1, TXNRD2, TYMP, TYROBP, UAP1, UBA2, UBAC1, UBB, UBC, UBE2C, UBE2J1, UBE2L3, UBE2M, UBE2V1, UBL5, UCHL3, UFD1, UGCG, UPF2, UQCC2, UQCR10, UQCR11, UQCRC1, UQCRFS1, UQCRQ, URI1, URM1, USF2, USP22, UTP23, UTRN, UVRAG, VAMP5, VASP, VCP, VDAC2, VDAC3, VEGFA, VGLL4, VIM, VMP1, VPS13C, VPS28, VPS35, VPS4B, VPS51, VSIR, VTI1B, WASF2, WASL, WBP1, WDR1, WFDC2, WWOX, XBP1, XRCC6, XRN2, YARS1, YBX1, YBX3, YDJC, YIPF3, YPEL5, YTHDF2, YWHAB, YWHAH, YWHAZ, ZBTB10, ZC2HC1A, ZDHHC12, ZEB2, ZFAND5, ZFP36L1, ZFP36L2, ZG16B, ZGPAT, ZHX1, ZKSCAN1, ZNF281, ZNF503, ZNF552, ZNF587, ZNF652, ZNF703, ZNF706, ZNF83, ZNF92, ZNRF1, ZWINT, ZYX

Column: 12943_2025_2226_MOESM2_ESM.xlsx-DE_tumor_LP_EP-gene
Genes (2000): A1BG, A2M, AAMDC, AAMP, ABCD1, ABHD17A, ABHD17C, ABHD2, ABLIM1, ABRACL, ACAA1, ACAA2, ACADM, ACAP1, ACAT1, ACBD3, ACIN1, ACO2, ACOT13, ACOT7, ACOT8, ACOX2, ACSL3, ACTA2, ACTB, ACTG1, ACTN1, ACTR10, ACTR2, ACTR3, ADAM15, ADAM9, ADAP2, ADGRE5, ADH5, ADI1, ADIPOR2, ADIRF, ADSS1, AEBP1, AFF4, AGL, AGPAT2, AGPAT5, AGTRAP, AHCY, AHI1, AHNAK, AIF1, AK6, AKAP13, AKAP9, AKNA, AKR1A1, AKT1, ALDH1A1, ALDH2, ALOX5, ALOX5AP, ALYREF, ANAPC11, ANAPC13, ANAPC16, ANAPC5, ANK3, ANKH, ANKLE2, ANKRD11, ANKRD12, ANKRD26, ANKRD36C, ANKRD37, ANKRD44, ANP32A, ANP32B, ANPEP, ANXA1, ANXA4, ANXA7, ANXA9, AP1B1, AP1M2, AP2M1, AP3D1, APBB1IP, APEX1, APH1A, APLP2, APMAP, APOA1, APOC1, APOE, APOOL, APRT, AQP3, AREG, ARF5, ARFGAP2, ARFIP2, ARFRP1, ARGLU1, ARHGAP18, ARHGAP21, ARHGDIA, ARHGEF1, ARID1B, ARID4A, ARID5B, ARIH2, ARL16, ARL4C, ARL4D, ARL6IP4, ARL6IP5, ARLN, ARMC10, ARMCX2, ARMCX3, ARMCX6, ARPC1A, ARPC1B, ARV1, ASCC2, ASCC3, ASH2L, ASPH, ASXL1, ATF4, ATF7IP, ATM, ATOX1, ATP13A3, ATP1A1, ATP1B1, ATP2A3, ATP2B1, ATP5F1A, ATP5F1B, ATP5F1D, ATP5F1E, ATP5IF1, ATP5MC1, ATP5MC3, ATP5ME, ATP5MF, ATP5MJ, ATP5MK, ATP5PD, ATP5PF, ATP5PO, ATP6V0B, ATP6V0C, ATP6V0D1, ATP6V0E1, ATP6V1C1, ATP6V1D, ATP6V1G1, ATP8B1, ATRAID, ATXN10, AUP1, AZIN1, B4GALT1, BABAM1, BACE2, BAMBI, BANF1, BASP1, BAX, BBLN, BCAM, BCAP31, BCAR3, BCAS4, BCL2, BCL7C, BCLAF1, BET1, BEX2, BEX3, BEX4, BEX5, BICDL1, BID, BIK, BIN1, BIN2, BIRC6, BLVRB, BMI1, BNIP3L, BOD1, BOD1L1, BOLA3, BRD2, BRD4, BRI3, BRMS1, BROX, BSG, BST2, BTG1, BTG2, BTG3, BUB3, BZW1, C11orf58, C12orf57, C19orf53, C1QBP, C1QC, C1R, C1S, C1orf122, C1orf162, C1orf21, C1orf35, C2, C3, C3AR1, C5AR1, C8orf76, CA12, CA2, CACYBP, CALD1, CALM2, CALM3, CALU, CAMK2G, CAMTA1, CANX, CAP1, CAPG, CAPN1, CAPN2, CAPRIN1, CAPS, CARHSP1, CARS2, CAT, CBX5, CCAR1, CCDC117, CCDC12, CCDC124, CCDC125, CCDC25, CCDC34, CCDC47, CCDC57, CCDC80, CCDC85B, CCDC88A, CCDC91, CCDC92, CCL28, CCL3, CCL4, CCL5, CCNB2, CCND1, CCNQ, CCS, CCT2, CCT3, CCT5, CCT6A, CD14, CD164, CD24, CD2BP2, CD320, CD37, CD44, CD46, CD47, CD52, CD53, CD55, CD59, CD68, CD82, CD84, CD9, CDC123, CDC16, CDC37, CDC40, CDC42EP1, CDC42EP3, CDK1, CDK2AP1, CDS1, CEBPB, CELF1, CELF2, CEMIP2, CENPF, CENPW, CENPX, CEP78, CFAP36, CFAP70, CFB, CFDP1, CFH, CFI, CFL1, CFLAR, CHCHD1, CHCHD10, CHCHD2, CHCHD5, CHD3, CHD4, CHD6, CHMP1A, CHPF, CHPT1, CHURC1, CIB1, CIRBP, CISD2, CISD3, CITED4, CKAP4, CKB, CLDN3, CLDN4, CLDN7, CLEC2B, CLIC3, CLIC4, CLINT1, CLIP1, CLNS1A, CLTA, CLU, CMBL, CMPK1, CMYA5, CNBP, CNFN, CNIH4, CNN3, COA3, COA6, COL1A2, COL3A1, COL6A2, COL8A1, COLEC12, COMMD8, COMT, COMTD1, COPA, COPB1, COPE, COPS5, COPS8, COPS9, COPZ1, CORO1A, CORO1B, COTL1, COX14, COX17, COX20, COX4I1, COX5A, COX5B, COX6A1, COX6B1, COX6C, COX7A2, COX7B, COX7C, COX8A, COXFA4, COXFA4L3, CP, CPE, CPT1A, CPVL, CRABP2, CREB3L4, CREG1, CRIP1, CRIP2, CRNKL1, CRYAB, CRYBG1, CRYL1, CSDE1, CSF1R, CSNK1E, CSNK1G2, CST3, CSTA, CSTB, CTCF, CTDSPL, CTNNAL1, CTSA, CTSB, CTSC, CTSD, CTSF, CTSH, CTSL, CTSZ, CTTN, CUEDC2, CUTA, CUX1, CXCL16, CXCL8, CXCR4, CXXC5, CYB5A, CYB5R1, CYB5R3, CYBA, CYBB, CYBRD1, CYCS, CYP27A1, CYRIB, CYTIP, DAB2, DAP, DAZAP1, DBF4, DBNL, DCAF13, DCAF6, DCPH1, DCTN2, DCTN3, DCXR, DDA1, DDAH2, DDHD2, DDIT3, DDIT4, DDRGK1, DDX17, DDX39A, DDX39B, DDX3X, DDX49, DDX54, DDX6, DECR1, DEK, DENND1B, DENR, DERL1, DGAT1, DGCR6L, DGUOK, DHRS7, DHRSX, DHX15, DHX9, DLGAP4, DMKN, DNAJA1, DNAJB12, DNAJB2, DNAJB6, DNAJB9, DNAJC10, DNAJC19, DNAJC3, DNAJC5, DNM1L, DNTTIP1, DNTTIP2, DOCK8, DOK2, DPM1, DPM3, DPP3, DRAM1, DRG1, DSE, DSP, DST, DSTN, DTNA, DUSP1, DUSP23, DUSP5, DUSP6, DYNC1H1, DYNC1LI1, DYNC1LI2, EBAG9, EBPL, ECH1, ECHS1, ECM1, ECSIT, EEF1A1, EEF1A2, EEF1G, EEF2, EFEMP2, EFHD1, EFNA1, EFNB2, EFR3A, EGFL7, EGR1, EID1, EIF2AK4, EIF2S3, EIF3A, EIF3D, EIF3E, EIF3G, EIF3I, EIF3J, EIF3L, EIF4A1, EIF4A2, EIF4A3, EIF4B, EIF4EBP2, EIF4G1, EIF4G2, EIF4G3, EIF5, EIF5A, ELAPOR1, ELF3, ELL2, ELOC, ELP2, ELP6, EMB, EMC2, EMC7, EMD, EMILIN2, EML4, EMP1, EMP3, ENO1, ENPP2, ENPP5, ENSA, ENY2, EP300, EPB41L3, EPC1, EPCAM, EPHX1, EPPK1, EPS8, EPS8L1, EPS8L2, EPSTI1, ERGIC1, ERGIC3, ERH, ERLIN2, ERO1A, ERP29, ERP44, ERRFI1, ESRRA, ETNK1, EVA1B, EVL, EWSR1, EXOSC6, EZR, F11R, F12, FABP5, FADD, FAM110B, FAM114A1, FAM174B, FAM241B, FAM32A, FAM3C, FAM89B, FAM91A1, FAR2, FARP1, FASTKD4, FAU, FBL, FBP1, FBXL6, FBXO7, FCER1G, FCGR3A, FCGRT, FCN1, FDPS, FERMT2, FGFR1, FGL2, FHL1, FHL2, FIBP, FILIP1L, FJX1, FKBP2, FKBP5, FKBP8, FLNA, FMNL1, FN1, FNBP4, FNTA, FOS, FOSB, FOXK2, FOXN3, FOXO3, FOXP1, FRAT2, FRMD4B, FTH1, FTL, FUBP1, FUNDC2, FUOM, FUS, FUT8, FXYD5, FYB1, FYN, GABARAP, GADD45A, GADD45B, GADD45G, GADD45GIP1, GALE, GALNT1, GALNT10, GALNT3, GALNT7, GAPDH, GATA3, GBP1, GBP2, GCA, GCC2, GCSH, GDI2, GDPD3, GFUS, GGA1, GHITM, GID8, GINM1, GINS2, GKAP1, GLA, GLG1, GLRX2, GLS, GLUD1, GLUL, GMFG, GMNN, GNA11, GNAI2, GNAI3, GNB2, GNB4, GNG12, GNLY, GNPNAT1, GNPTAB, GOLGA4, GOLGA7, GOLM1, GOT2, GPAA1, GPCPD1, GPR137B, GPRC5A, GPRC5C, GPRIN3, GRHL1, GRHPR, GRPEL1, GSN, GSTA4, GSTK1, GSTP1, GSTZ1, GTF2A2, GTF2H5, GTF2I, GTF3A, GTF3C1, GTF3C6, GTPBP4, GTSF1, GUK1, GUSB, GYPC, GZMA, GZMB, H1-0, H1-3, H1-4, H1-5, H2AC25, H2AC6, H2AJ, H2AX, H2AZ2, H3-3B, H4C3, HAX1, HBS1L, HCFC1R1, HCST, HDAC1, HDAC2, HDDC2, HDGF, HDLBP, HEBP1, HEG1, HERPUD1, HES4, HEXIM1, HGSNAT, HIF1A, HIGD1A, HK1, HLA-A, HLA-B, HLA-DMB, HLA-DPA1, HLA-DPB1, HLA-DQA1, HLA-DQB1, HLA-DRA, HLA-DRB1, HLA-DRB5, HLA-F, HMG20B, HMGA1, HMGB1, HMGB2, HMGB3, HMGN1, HMOX1, HNRNPA1, HNRNPA2B1, HNRNPA3, HNRNPD, HNRNPDL, HNRNPH2, HNRNPK, HNRNPM, HNRNPR, HNRNPU, HNRNPUL1, HOOK3, HOXB2, HOXB7, HPRT1, HSBP1, HSBP1L1, HSD17B1, HSD3B7, HSP90B1, HSPA1A, HSPA1B, HSPA2, HSPA5, HSPB1, HSPD1, HSPE1, HTATIP2, HTRA1, HYI, IAH1, ID1, ID2, IDH2, IDI1, IDO1, IDS, IER2, IER3, IFI16, IFI27, IFI27L2, IFI30, IFI6, IFITM2, IFITM3, IFRD1, IFT172, IFT38, IGFBP2, IGFBP3, IGFBP6, IGFBP7, IGSF8, IKZF1, IL10RA, IL13RA1, IL18, IL1R1, IL32, IL6ST, ILF3, IMPDH2, ING1, ING2, INSIG2, IP6K2, IQGAP1, IQGAP2, IRF1, IRF2BP2, IRF7, IRF9, IRS2, ISG15, ITGB1, ITGB1BP1, ITGB2, ITGB5, ITPR2, JAK1, JMJD8, JPT1, JUN, JUNB, JUND, KAT5, KAT6A, KAT6B, KDELR2, KDM5A, KDSR, KGD4, KHDRBS1, KIAA1143, KIF3B, KIF5B, KLF10, KLF13, KLF2, KLF3, KLF4, KLF6, KLF9, KLRD1, KMT5A, KRAS, KREMEN1, KRT10, KRT18, KRT19, KRT23, KRT7, KRT8, KRTCAP3, KXD1, LAGE3, LAMB2, LAMP1, LAMP2, LAMTOR1, LAMTOR2, LAMTOR4, LAPTM4A, LAPTM4B, LAPTM5, LCOR, LCP1, LDHA, LDHB, LDLR, LDLRAD4, LEPROT, LFNG, LGALS1, LGALS2, LGALS3, LGALS3BP, LGALS4, LGMN, LIMA1, LIMD2, LIMS1, LITAF, LMAN1, LMF2, LMNA, LMO4, LMTK3, LRG1, LRIF1, LRP1, LRPAP1, LRRFIP1, LRRFIP2, LSM1, LSM4, LSM6, LSM7, LSP1, LSR, LST1, LTB, LTBP3, LTC4S, LUC7L, LXN, LY6E, LYRM2, LYSMD2, LYZ, MACC1, MACF1, MAEA, MAF, MAFB, MAFF, MAGED1, MAGED2, MAGEF1, MAGOHB, MAL2, MALSU1, MALT1, MAN1A1, MAP2K2, MAP3K11, MAP3K8, MAP4, MAP7, MAP9, MAPK1, MAPK13, MAPKAPK2, MAPRE2, MARCKS, MAX, MAZ, MBD2, MBD3, MBD4, MBNL1, MBOAT2, MBOAT7, MBP, MBTPS1, MCL1, MCM3, MCM5, MCM7, MCPH1, MCRIP2, MCTS1, MDK, MED24, MEF2A, MEF2C, MESP1, METAP2, METRN, METRNL, METTL23, METTL5, METTL9, MFSD12, MGAT4A, MGP, MGST1, MGST2, MGST3, MIA3, MICA, MIDEAS, MIDN, MIEN1, MIF, MIMS2, MIS18BP1, MKI67, MLEC, MLF2, MLPH, MMAB, MNAT1, MNDA, MOCS2, MORF4L2, MORN2, MPC1, MPHOSPH8, MPST, MRGBP, MRNIP, MRPL11, MRPL12, MRPL13, MRPL14, MRPL17, MRPL18, MRPL20, MRPL21, MRPL22, MRPL28, MRPL32, MRPL33, MRPL34, MRPL37, MRPL40, MRPL41, MRPL51, MRPL55, MRPL57, MRPS18C, MRPS2, MRPS22, MRPS24, MRPS35, MRPS6, MS4A7, MSN, MT-ATP8, MT-CO1, MT-CO2, MT-CO3, MT-ND1, MT-ND2, MT-ND3, MT-ND4, MT-ND4L, MT-ND5, MT-ND6, MT1E, MT1F, MT1G, MT1M, MT2A, MTCH2, MTDH, MTERF3, MUC1, MUC20, MVB12A, MVD, MXRA7, MYC, MYH10, MYH9, MYL6B, MYL9, MYLK, MYO1F, MYO6, MYO9B, MZT2A, MZT2B, NAA10, NACA, NAE1, NANS, NAPA, NAPRT, NARS1, NBDY, NBL1, NCBP2, NCF1, NCKAP1L, NCOA7, NCOR1, NCOR2, NDFIP2, NDRG1, NDRG2, NDUFA1, NDUFA10, NDUFA11, NDUFA13, NDUFA2, NDUFA3, NDUFA9, NDUFAB1, NDUFAF2, NDUFAF3, NDUFAF8, NDUFB1, NDUFB2, NDUFB3, NDUFB4, NDUFB9, NDUFC1, NDUFS3, NDUFS5, NDUFV1, NDUFV3, NECTIN4, NELL2, NENF, NFATC2IP, NFIA, NFKBIA, NHERF1, NHERF2, NHP2, NICOL1, NIFK, NIPA2, NIPBL, NIPSNAP1, NIPSNAP2, NIT2, NKAP, NKG7, NKTR, NMB, NME1, NME2, NNMT, NOB1, NOC2L, NOL7, NONO, NOP53, NOP56, NPC2, NPDC1, NPM1, NQO1, NR2F6, NR4A1, NRDC, NRP1, NSA2, NSD3, NSMCE2, NT5DC1, NT5DC2, NTAQ1, NTPCR, NUBP1, NUBP2, NUCB1, NUDCD2, NUDT16L1, NUDT22, NUDT4, NUPR1, NUSAP1, NUTF2, NVL, OAT, OAZ1, OCIAD2, OCLN, ODF2L, OGA, OGFR, OGFRL1, ORMDL1, ORMDL2, OSBPL1A, OSBPL8, OST4, OXCT1, OXLD1, P2RX4, P4HA1, P4HB, PA2G4, PABPC1, PABPC4, PAFAH1B3, PAIP2, PALLD, PAPPA, PARD6B, PARP14, PAWR, PBRM1, PBX1, PCBD1, PCBP1, PCBP2, PCLAF, PCM1, PCNA, PCSK1N, PCSK7, PDAP1, PDCD4, PDCD6IP, PDHB, PDIA4, PDIA6, PDK4, PDLIM2, PDLIM5, PDZK1IP1, PEBP1, PERP, PES1, PEX11A, PFDN2, PFDN4, PFDN6, PFN1, PFN2, PGAM1, PGLS, PGM2, PGM3, PGP, PGRMC1, PGRMC2, PHACTR2, PHB2, PHF20L1, PHGDH, PHIP, PHLDA1, PHLDA2, PHLDA3, PHLDB2, PHPT1, PHYH, PHYHD1, PIGF, PIGP, PIGT, PIK3IP1, PITHD1, PITPNB, PKIB, PKIG, PKM, PKN1, PKP3, PKP4, PLAT, PLAUR, PLCG2, PLEK, PLEKHA1, PLEKHA3, PLEKHJ1, PLEKHO1, PLIN2, PLIN3, PLLP, PLPP2, PLPP5, PLSCR1, PLTP, PLXDC2, PMAIP1, PMEPA1, PMM1, PMP22, PMVK, PNISR, PNKD, PNP, PNRC1, POLB, POLD2, POLE3, POLE4, POLR2E, POLR2H, POLR2J, POLR2K, POLR2L, POR, PPA1, PPA2, PPCS, PPDPF, PPFIA1, PPFIBP1, PPIA, PPIC, PPM1N, PPP1CA, PPP1CC, PPP1R10, PPP1R12A, PPP1R14B, PPP1R15A, PPP1R2, PPP2CB, PPP2R2A, PRDX1, PRDX3, PRDX5, PRELID1, PRELID3B, PRKACB, PRKAR2B, PRKDC, PRKRA, PRMT2, PROCR, PRPF38B, PRPF6, PRR13, PRR14L, PRSS22, PSIP1, PSMA4, PSMA6, PSMA7, PSMB3, PSMB4, PSMB5, PSMB8, PSMC3, PSMC5, PSMD11, PSMD12, PSMD6, PSMD7, PSMD9, PSME2, PSMF1, PTBP1, PTBP3, PTEN, PTGDS, PTK2, PTMS, PTOV1, PTP4A2, PTPN11, PTPN12, PTPN7, PTPRC, PTPRE, PUF60, PUM3, PURB, PWP1, PXMP2, PYCARD, PYGL, QKI, QPRT, QSOX1, RAB11FIP1, RAB13, RAB1B, RAB25, RAB27B, RAB2A, RAB34, RAB40B, RAB4A, RAB7A, RAB8A, RABEP1, RABEP2, RAD21, RAD23A, RALA, RAMP1, RAN, RANBP1, RANGAP1, RAP1B, RARRES1, RARRES2, RASD1, RASSF7, RASSF8, RB1CC1, RBBP6, RBCK1, RBFOX2, RBM17, RBM23, RBM25, RBM3, RBM39, RBM4, RBM42, RBM5, RBMS1, RBMX, RBP1, RBPJ, RBX1, RCN1, RCN2, RCSD1, RDH10, RDH11, RDH14, REC8, REEP6, RELA, RER1, RETREG1, RETREG2, RFC1, RGS16, RHOA, RHOU, RIDA, RIT1, RNASE1, RNASEH2C, RNASEK, RNASET2, RNF10, RNF114, RNF126, RNF130, RNF139, RNF181, RNF213, RNF7, RNPS1, ROMO1, RORA, RPA3, RPL10A, RPL11, RPL13, RPL13A, RPL14, RPL15, RPL17, RPL18, RPL18A, RPL21, RPL22L1, RPL23, RPL23A, RPL24, RPL26, RPL27, RPL29, RPL3, RPL30, RPL32, RPL35A, RPL37, RPL37A, RPL38, RPL39, RPL4, RPL5, RPL6, RPL7, RPL7A, RPL7L1, RPL9, RPLP0, RPN1, RPN2, RPS11, RPS12, RPS13, RPS15, RPS17, RPS18, RPS19, RPS2, RPS21, RPS27, RPS27A, RPS28, RPS29, RPS4X, RPS5, RPS6, RPS6KA3, RPS6KB2, RPS8, RPS9, RPSA, RRAGA, RRAGD, RRP7A, RSF1, RSL24D1, RSRC2, RSRP1, RTCB, RTF2, RTL8A, RTL8C, RTN3, RTN4, RTP4, RUSC1, RUVBL2, RWDD1, S100A11, S100A13, S100A4, S100A6, S100A9, S100P, SAFB, SAMD12, SAMD9, SAMHD1, SAMM50, SAP18, SAR1A, SAR1B, SARAF, SASH1, SAT1, SBNO1, SCAMP4, SCAND1, SCCPDH, SCIN, SCOC, SCYL1, SDC2, SDCBP, SDCBP2, SDHA, SEC11A, SEC11C, SEC31A, SEC61B, SEC63, SECTM1, SEL1L3, SELENOF, SELENOH, SELENOT, SELENOW, SEM1, SEMA3C, SERBP1, SERF2, SERGEF, SERHL2, SERINC1, SERINC3, SERP1, SERPINB6, SERPING1, SETD2, SF1, SF3A2, SF3B1, SF3B2, SF3B3, SFN, SFPQ, SFT2D1, SGCE, SGK1, SGO2, SH3BGRL, SH3GLB1, SH3YL1, SHARPIN, SHISA5, SHMT2, SHROOM1, SINHCAF, SIRAL2, SIVA1, SKP1, SLA, SLC11A1, SLC12A2, SLC16A1, SLC16A3, SLC17A9, SLC1A4, SLC20A1, SLC20A2, SLC25A1, SLC25A3, SLC25A5, SLC25A6, SLC2A1, SLC2A10, SLC2A4RG, SLC38A1, SLC38A2, SLC39A6, SLC39A8, SLC40A1, SLC49A3, SLC4A7, SLC50A1, SLC52A2, SLC67A1, SLC75A1, SLC7A5, SLC7A8, SLC9D1, SLK, SLPI, SLTM, SMARCA1, SMARCA2, SMARCB1, SMARCC1, SMC2, SMC3, SMCHD1, SMDT1, SMIM1, SMIM10L1, SMIM14, SMIM19, SMIM20, SMIM22, SMIM5, SMIM7, SNAP29, SNRNP200, SNRNP35, SNRNP70, SNRPB, SNRPD1, SNRPD3, SNRPE, SNRPG, SNRPN, SNTB2, SNU13, SNX9, SOD1, SOD2, SORD, SORL1, SOX4, SPAG4, SPARC, SPATS2L, SPCS2, SPCS3, SPI1, SPINT2, SPP1, SPR, SPSB3, SPTAN1, SPTBN1, SPTSSA, SPTSSB, SQLE, SQSTM1, SRD5A3, SRGN, SRI, SRM, SRP14, SRP9, SRPRB, SRRT, SRSF10, SRSF11, SRSF2, SRSF3, SRSF4, SRSF5, SRSF6, SRSF7, SRSF9, SSBP4, SSR3, SSR4, ST13, ST14, ST3GAL5, ST6GALNAC4, STAB1, STARD10, STAT3, STAT4, STEAP4, STIP1, STK17A, STK17B, STK3, STK38L, STK4, STMN1, STMN3, STOM, STOML2, STRAP, STT3B, STX3, SULF2, SULT2B1, SUMF2, SUMO1, SUMO2, SUMO3, SUPT16H, SURF1, SVIL, SVIP, SYNCRIP, SYNE1, SYNE2, SYNGR1, SYNGR2, SYPL1, SYS1, TADA3, TAF10, TAF9, TAGLN, TALDO1, TATDN1, TAX1BP1, TBC1D1, TBCA, TBCB, TBL1X, TC2N, TCEA2, TCEAL8, TCEAL9, TCF25, TCF4, TCIM, TCTN1, TDG, TERF2IP, TES, TESMIN, TFAM, TFAP2C, TFPI, TGFBR2, TGIF1, TGM2, THBS1, THOC5, THOC7, THRAP3, TIMM10, TIMM13, TIMM44, TIMM8A, TIMM9, TIMP1, TINCR, TJP3, TK1, TKT, TLE4, TLN1, TM2D2, TM7SF3, TM9SF3, TMBIM1, TMBIM4, TMC4, TMC6, TMCO1, TMED10, TMED3, TMED9, TMEM106B, TMEM109, TMEM123, TMEM128, TMEM132A, TMEM141, TMEM165, TMEM176A, TMEM176B, TMEM179B, TMEM205, TMEM230, TMEM243, TMEM256, TMEM258, TMEM259, TMEM45B, TMEM50A, TMEM50B, TMEM70, TMEM80, TMEM87A, TMEM9, TMEM9B, TMF1, TMPO, TMSB10, TMSB4X, TMX2, TNFAIP3, TNFRSF18, TNFRSF1B, TNFSF10, TNNT1, TNRC6B, TOB1, TOB2, TOMM20, TOMM40, TOMM7, TONSL, TOP1, TOP2B, TOP6BL, TPBG, TPD52, TPD52L1, TPD52L2, TPGS1, TPM2, TPM4, TPPP3, TPT1, TPX2, TRA2B, TRABD, TRAM1, TRAP1, TRAPPC2L, TRAPPC5, TRAPPC6A, TRIB3, TRIM28, TRIM44, TRIOBP, TRIP6, TRMT112, TRPS1, TRUB2, TSEN34, TSFM, TSG101, TSLIG1, TSPAN15, TSPAN3, TSPAN31, TSPAN4, TSPO, TSPYL1, TST, TSTD1, TTYH1, TUBA1A, TUBA1B, TUBB, TUBB2A, TUBB4B, TUBB6, TUFM, TUSC1, TXN2, TXNIP, TXNL1, TXNRD1, TXNRD2, TYMP, TYROBP, U2SURP, UACA, UAP1, UBA2, UBA52, UBALD1, UBC, UBE2A, UBE2C, UBE2D2, UBE2E3, UBE2F, UBE2I, UBE2K, UBE2L3, UBE2L6, UBE2W, UBL5, UFD1, UFL1, UGP2, UNC93B1, UPF3A, UPP1, UQCC2, UQCC3, UQCR10, UQCRB, UQCRC1, UQCRC2, UQCRQ, URI1, USP1, USP33, USP53, UTRN, VAMP5, VAMP8, VASP, VAV3, VBP1, VCAN, VCF1, VCP, VDAC1, VDAC2, VDAC3, VEGFB, VIM, VMA22, VPS26A, VPS29, VPS35, VPS4A, VPS4B, VPS51, VSIR, VTI1B, WASF2, WASL, WBP11, WBP2, WDR13, WDR45B, WDR82, WEE1, WFDC2, WFS1, WIPF1, WLS, WNK1, WWOX, XBP1, XRCC6, XRN2, YBX1, YBX3, YTHDF1, YWHAB, YWHAH, YWHAQ, YWHAZ, ZBED11, ZBTB10, ZBTB20, ZCCHC2, ZDHHC24, ZDHHC3, ZDHHC9, ZEB2, ZFAND1, ZFAND5, ZFHX3, ZFP36L2, ZFTRAF1, ZG16B, ZHX1, ZMAT5, ZMYND11, ZNF185, ZNF24, ZNF326, ZNF358, ZNF503, ZNF580, ZNF688, ZNF703, ZNF704, ZNF706, ZNF708, ZNF91, ZNHIT1, ZNHIT3, ZNRF1, ZWINT, ZYX
